Source: Rummagene, which extracts columns of genes from supplementary tables. Genes are given as human symbols even where the study used another organism, and not in the table's order.

Genes (21): KIF20A, RBM11, PCLAF, KCNE3, DLGAP5, PCDH20, TRDN, TOP2A, SYNPR, F2RL1, ACKR3, NUSAP1, NR0B1, BHLHE22, PBK, CDH12, NPY, GAS1, PRPF31, GRP, RRM2
Column: nihms720176.nxml--EF
Caption: 5B and the twenty-five most highly upregulated genes from each comparison are shown in **Table 1**  The most highly upregulated genes from the EF+ versus EF− and EF+ versus EFFib comparisonsGeneRBM11LIPINELL2SLAIN1LOC400796SYNPRNPY1RSYCP1OTX2NPYGRPNR0B1AKR1C3TRDNEPHA3FLJ25076APCDD1NKX2-2CLDN1HSD17B2OLFM3ITM2APTGER3HOXD10BCL11B

Genes (23): NPY, RBM11, NELL2, OLFM3, NR0B1, SLAIN1, APCDD1, GRP, OTX2, BCL11B, NKX2-2, TRDN, NPY1R, PTGER3, HOXD10, SYNPR, CLDN1, HSD17B2, SYCP1, ITM2A, AKR1C3, LIPI, EPHA3
Column: nihms720176.nxml--Unnamed_2

Genes (6): PAX6, AFP, EWSR1, IGFBP3, GATA2, TGFBR2
Column: NIHMS720176-supplement-8.docx-0-Gene

Genes (577): FHL1, EMP2, FREM1, DCBLD1, SH2B3, GALNT7, KLHDC8B, DAPK1, CORO2B, CNTN6, PCSK1, SCN1A, EZH2, RNF182, CHAF1A, HELLS, LHFPL2, PBK, NKX2-2, ZCCHC12, RAB33A, DUSP10, ZNF503, ZNF608, LMBR1L, PDP1, RAB39B, GMPR2, ANLN, AASS, ZNF521, LRRC4C, SCARB2, CALCB, FLI1, GYG2, REEP1, ARHGAP11A, CHST3, IRS2, GRP, DCBLD2, TACC3, TAFA2, DOK5, IL11, KLF13, ARL2, TRPM4, BHLHE40, SH3BP5, DUSP16, CTTNBP2, SCNN1G, CADPS2, SMOC2, ANKRD1, EPB41, ENPP2, KIF5C, WNT5B, PPIC, EFNB2, EBPL, NR4A3, PMP22, EGR2, ADM, MBD3L2, METTL8, JPH1, CPS1, CYYR1, PLXNC1, LHFPL6, MAPT, CLSTN2, SLC24A3, DUSP26, KAT2B, FAM111B, BHLHE22, TNNT2, MCM3, CNTN1, ORC6, TACC2, AUTS2, ZNF697, LSAMP, CPE, KLHL13, SLC26A2, DAPK2, DKK2, GAS1, CPEB2, UBE2C, ATF3, ARG2, MYBL2, EPHA4, GYPC, DSCC1, SPOCD1, SDK1, CDH12, FRZB, COL4A1, COTL1, PITX2, DAB1, NR2F1, DNER, SLC2A3, PRC1, SLC4A7, TMEM200B, KIF23, TOR1B, DUT, TRPC4, DKK3, GNG12, KNTC1, KIFC1, MELK, PCDH11Y, HECW2, GINS3, ZIC1, ITGB2, ATAD2, CKS2, NTNG1, CA14, ZNF106, FGF14, NCKAP1L, NES, SH3RF3, KLF7, SH3GL3, CD55, TNFRSF12A, GSDME, RGS16, FCHO2, AARS1, ROBO2, CEMIP2, NRP1, KNL1, FZD1, BRCA2, ARRDC3, NEK11, SIKE1, SALL1, UBE2T, NCAPG2, MICOS13, PBX3, OCLN, EXO1, SNN, TRIM69, NUDT1, OLFML3, TAFA5, CLGN, OGFRL1, SPATA9, SLC17A7, TMEM71, AP4B1, NOL4, RNASEH2A, TIAM1, PRSS35, DYRK2, LEF1, UCP2, SHANK2, JAKMIP2, LYSMD4, TMEM47, TEX15, PHLDA1, MAP1B, BIRC5, RHOH, PCDH20, RAPH1, HOXD11, AMOTL1, SSX2, FZD6, ZIC2, CKS1B, CDC45, AQP1, H2BC5, COL6A3, FBXO5, SEMA4C, VRK1, GRAMD2B, NHLH2, DLGAP5, LOX, GRK5, CABLES1, KCTD15, COCH, SQOR, ASPM, YPEL2, FLT1, OLFML2A, LIN28B, UHRF1, SMIM3, MMP2, TRIB1, KIT, MYOZ2, NGFR, MEIS1, LRATD2, DIAPH3, MFAP4, GNG2, CAMK2N1, VEGFC, GBP1, PLAUR, LPAR6, NDUFA3, DAG1, ABI3BP, MEF2A, PLAU, MCM6, STIL, TPRG1L, SNX18, KCNS3, LTBP2, IER3, HMCN1, SLFN11, DCLRE1B, MCM10, NOTCH3, DOK6, TRAK2, GINS2, MGAT4C, CCDC34, POLA1, DLG2, DDIT4L, NUP58, FRMD3, RPL39L, CDC20B, TWIST1, FAS, CLTCL1, ST6GAL2, STXBP6, PRPF40B, CCND1, SYDE2, SYNPR, SQSTM1, ANTXR2, SLC35F1, SLIT2, RPS6KA2, FUCA1, ZWINT, PCLAF, GKN1, HHIP, FNBP1, TPST2, CENPU, MASTL, SLITRK5, CDH13, MID1, TLR4, RAB3B, APCDD1, ITM2A, RIDA, FZD4, SPP1, HNMT, CDC42EP3, AP1S3, LRP10, STEAP1, SLC5A6, KIRREL1, FOS, SGO2, PRKCB, POC1A, VCAM1, LRFN5, F2RL1, COL5A1, LGALS1, SUV39H2, TYMS, FAM111A, AKR1C2, FAM43A, CAPN6, MKI67, DHRS2, NPY, LDB2, BDP1, AP2M1, ASPHD2, EGR1, FEN1, WIPI1, NDST3, ACSL4, GMNN, KRT17, CIP2A, ARMC9, DHRS13, H4C3, GINS1, DDB2, MARVELD1, BMP6, SLC39A14, ABHD6, RNF144B, TRIP13, RAI14, ZWILCH, GATA6, DPYSL4, NEDD9, CDKN2C, RRM1, MAP1LC3B, CADM1, STEAP2, FBXO31, POU4F2, ZC3H13, PDZRN4, PARM1, EVA1A, AKAP12, MERTK, GATA2, KMO, CRYGS, PPP1R1A, RAD51AP1, BACE2, TTK, MATN2, FRY, EPS8, CCPG1, ALK, CD83, PTPRM, CDH4, MCM5, CUX2, CCNA2, AMER2, CBFB, FADS3, GLCCI1, TRDN, KCNMB4, ENPP1, NPY1R, SPATA13, OSBPL6, PCDH7, FLRT3, FADS1, PPFIBP2, ADGRB3, MYCN, FANCD2, EPHA3, RGS1, TMEFF2, ITPRIP, RHEBL1, ABCB6, SKA2, ACVR1, HCLS1, CKAP2, IGFBP7, CDC20, TSPAN5, NEB, ZRANB3, SLC22A15, SLC35A4, ADAMTS1, CDCA5, HS6ST1, NANOS1, VWA5A, SPRY2, FNBP1L, ISM2, HCFC1R1, NELL2, FZD8, ARRDC4, CTSH, CDT1, PTPDC1, COL21A1, TRIM22, ACKR3, IL1RAP, SLC10A4, TOP2A, FGF5, SLC35F3, DYNC2I2, SLAIN1, NR2F2, CSPG4, CPNE4, TMEM144, SMN1, IL13RA1, ACTN2, PMEPA1, MRGPRF, SKP2, BMP2, LMO3, CADM2, BARD1, SERTAD4, HMGA1, USP46, NUSAP1, HSD17B8, IMPDH2, CNN2, PLEKHA7, FAM20C, NR0B1, ZNF217, KLHDC8A, CLMP, NDST4, CAV2, RWDD1, SPC25, ITGB5, TFEC, GUSB, ADGRL2, ITIH3, BNC1, CDCA3, CPEB1, TMEM97, RBM11, CTHRC1, KIF15, ANKRD29, LIG1, PAQR3, MTFR2, MRPL57, SKIL, KCNE3, TSPAN14, CDH8, FOXD1, BUB1B, TNNI1, DEK, GEM, RFTN1, CDKN1C, ATP1A1, USP1, PIR, SIX1, ZBTB41, HIPK1, PTPRE, PAM, LDHA, CLU, EPB41L2, BCL11B, AURKA, PDE5A, OIP5, ANXA3, TM6SF1, HOXD10, RANGRF, ENDOD1, BHLHE41, DUSP1, SORD, BCHE, TROAP, CENPN, AADAT, KLF2, MAFB, CES1, RRM2, BUB1, RFC4, CCNB1, HSD17B2, EPDR1, SMC4, SLC22A4, KIF20A, AFF1, SMAD1, TNFAIP6, DENND2A, RAB31, RGS5, PTTG1, PTGS2, AKR1C3, OTX2, HSPB8, ADRB3, RFC5, ERRFI1, LACTB2, KIF4A, ARHGEF6, ATP6V0E2, DOCK2, OSBPL10, PIMREG, DSP, NNMT, STAMBPL1, FRMD4A, DPP6, MED25, NT5DC1, PTPN12, CCNB2, PAQR5, NCK2, PCDH17, RACGAP1, MGARP, CDCA8
Column: NIHMS720176-supplement-10.xlsx-Supplemental_Table_S3-Unnamed_1

Genes (1017): SCRG1, PHF11, TACC1, ATP6V0E2, CARD10, PCSK2, TCEAL3, NDFIP2, DNAJB9, MANSC1, BMAL1, ARHGEF6, TEX15, SNCAIP, COL27A1, ITGA8, PTGIS, SLCO4A1, PIK3CG, ATP1A1, HOXD10, PPP2R3A, HEG1, ITGB2, TMT1B, TMEM98, PRELP, TM4SF1, HCLS1, OGFRL1, TOR1B, SMAD3, TNS3, DOCK5, MT1E, PDE7B, FZD7, CLGN, NOL4, PDLIM7, CLCA1, ARAP3, AKAP12, CADM1, PMAIP1, SH3PXD2B, AK5, KLF11, BACE2, OTX2, NEXN, ITGA4, CES1, FADS3, SYN2, OLFML3, CTH, FHL1, RGS5, CPVL, NPR3, ZEB1, SEMA5A, COCH, DSP, TBL1X, AHNAK, PPP1R1A, SLC22A15, PIR, TMEM47, IER5L, GPRC5A, INHBA, AOX1, NPY5R, SOX2, E2F2, SMC5, SPOCK1, CDH12, ODF2, PDGFRA, WNT5B, EFEMP1, PDZRN3, RCOR1, NHLH2, CRIP2, DRD1, LAMA4, HSD17B2, NEK11, FHL2, EPS8, NUAK1, AGTR1, KRT17, NELL2, ITGA7, ANKRD13A, PRICKLE2, CEBPB, CEBPD, PDGFRL, PRNP, TCIRG1, ANXA3, SLC35F3, THBS2, CNN1, ZC3H13, SLC39A14, DSC1, SALL1, JAKMIP2, CABLES1, GPNMB, IRX2, TJP2, PLS3, HLA-B, KCTD1, NDUFA3, NKX3-2, STEAP1, BHLHE41, PRKCA, IRS2, PRMT6, CDR2L, ENC1, FOXC1, FCHO2, NPAS3, LMOD1, SLC7A5, ASNS, CHD7, ANTXR1, CRYGS, AUTS2, MT1M, MRC2, SULF1, TIMM8B, MYC, CNTN4, PROM1, TRPM4, DIP2C, RGS3, TSHZ3, NIPAL3, DUSP26, TMEM14B, DTX3L, GNA14, SLC35F1, VMP1, KCNE3, EN2, NDST4, SERPINE1, TFEC, TAFA5, PCSK5, TXNIP, MAGI2, HAX1, SH3D19, AKR1C3, NLGN4X, PTN, PLXND1, CD109, LRP11, FZD3, IL11, ANKRD50, MOAP1, PRSS12, RIMS3, CARHSP1, ME1, CCDC80, SFRP2, ANKRD36B, COL16A1, GOLGA3, GPD2, PDK1, CDC37L1, P4HA2, MAFB, CCND1, NOX4, PSMB8, LONRF1, QPCT, DCLK1, LRATD2, ADCY2, EPB41, MET, SIRPA, TRIB3, TAFA2, NUDT14, MT1X, TUSC2, CPB2, ADA, EVA1A, UCP2, GAS6, COPZ2, CYB5A, ADGRG1, SUSD5, SNX9, PCDH18, ZFHX4, SLC22A4, LIPI, FAT3, EHD2, NEDD4L, FLRT2, SLC2A1, RNF44, RUNX1, LHFPL6, GNE, EGFL6, PSPH, TIMM13, SLC1A4, PAM, COPS9, AMER2, CDH8, CPNE4, NSUN7, BAMBI, RIOX2, MYOF, CYP1B1, EPHA7, SPATS2L, ADAMTS3, CPT1A, INPP5F, TOX, EIF1B, PLAT, SIKE1, SHANK2, LINGO2, ENDOD1, SLC39A8, ANKRD28, NETO1, TAP2, FUCA2, CLSTN2, CYBA, MXRA8, FRY, PPM1H, PPP1R26, TACC2, RFTN1, RNF150, SFRP4, MGAT4A, PPP1R3C, RHOJ, RCHY1, EBF2, LGALS1, VLDLR, ST8SIA5, ITIH3, POC1B, MTCL1, NLGN1, TSPAN6, ATP2B4, PDE4B, ZCCHC14, ISM2, PARP12, GABRE, FLI1, MSC, SULT1E1, NSG1, ACTN2, IFIT1, SLC6A6, EIF2B2, CADM2, EFNA1, SNX18, KCNA1, FRMD3, ARSJ, KDM3A, PIK3CB, OR2A7, UBXN8, FUCA1, TGFBI, CYYR1, NR3C2, LOXL1, PRSS23, TNFRSF21, RUNX3, SRPX2, LOXL2, TRIM69, ATP6V0B, TRIM36, JPH1, ENPP1, GNG12, GLIS1, BCL11B, ASPN, AXL, UBASH3B, GPRASP1, SAMD9, BICC1, RASL11B, KCNS3, TIMP3, TSPAN12, EVL, CAPRIN2, MECOM, TMEM87B, CSMD3, SRD5A3, CACHD1, ITPRIP, ANKRD1, NF2, GYG2, CASP4, GFPT2, TMEM106C, CTHRC1, SETX, DDIT3, FZD6, GRB14, PLAU, OSBPL1A, AHCY, SP100, GPR176, FOSL1, STXBP6, SDC4, PKP2, IRAK1, PARP14, CSRP2, RIMS1, CPA4, ALG6, RNASE4, TRPC4, FRZB, SLFN11, DOK5, SATB2, MT1H, FAM120A, KANK1, PSAT1, RUNX2, SPIRE1, RHOU, SYNE1, ADAMTS6, DNER, LCP1, SYNM, ADGRG6, TRIB1, TGM2, SDC1, CXCL1, RAB38, NRIP3, SMN1, NEK9, E2F5, PGD, DYNLT3, TIMM10, DOK6, ERAP2, COX7A2, GAB2, CFAP184, VSNL1, TRDN, RGMB, ZNF404, ZNF703, CDS1, LRRC4C, CLUL1, CDK15, KLF13, MTFP1, PLCG2, ADGRB3, CFAP97, SH3GL3, NPY, NGFR, KLF4, EEF2K, ARHGAP24, LAMC1, CAPG, OCLN, FDX1, BNC2, STEAP3, MYBL1, PCDHB7, SUOX, EZH2, TMEM97, LRFN5, CUX2, BCAR3, LDLR, KLF15, MEIS1, SVEP1, TSHZ1, RNASEH2C, SYNC, RAB27B, WNT2, LPAR6, ID2, PTGER3, H2BC21, MICAL2, TLR4, CKS1B, CTNNAL1, KLF5, TSPAN2, PIEZO1, SLC7A2, FAS, ARRDC4, PRSS35, GKN1, NTN4, NR3C1, SORD, COL6A3, SERPINB8, IGFBP5, CSMD2, DNAJC6, SDK1, IGF1, SLC2A12, GNG11, YPEL2, ITM2A, ABHD3, H3C4, FKBP11, ZC3HAV1, SCN1A, STAMBPL1, SLC35D2, COL21A1, EMX2, PALLD, PCDH17, SPOCD1, MYADM, P3H2, SAMD13, HHIP, SLC44A1, SERPINE2, S1PR3, GLCE, FOXF2, PDGFD, SLAIN1, SLC24A3, TNFSF9, CAVIN1, PLAC9, DLX2, ITGA10, GRP, EMP1, CAV2, RBM24, CCDC102B, TBX3, GDPD1, CCN4, CELSR1, SHROOM2, CXADR, LRP8, RAI14, CDKN2A, MGLL, CEMIP, STEAP2, MAB21L2, MAP3K20, BOC, HECW2, TNFRSF25, NDE1, FOXF1, ARG2, CHAC1, BTF3L4, RAB3B, DACH1, ST6GALNAC5, GBP3, SPTLC3, OPN1SW, IL1RAP, PTGER2, LNPEP, ASXL3, MAN1A1, SLC2A10, KCTD15, GLIPR1, SYNJ2, TMX2, ST3GAL6, TSPAN5, DGKD, TIAM1, MMP1, SH2B3, CADPS2, BHLHE22, CD44, FAM43A, TLE4, MFAP5, TOX3, ID4, IL1R1, SERPINF1, EPHA5, MITF, AFAP1, DNAJC12, CRABP2, PHYH, NFIC, CDC42EP3, TSPAN13, NGRN, WIPI1, FGF5, ZNF641, RHOH, RAB27A, ANOS1, CYFIP2, IFI16, HSPB8, COTL1, FBXL13, FOXP1, NAALAD2, CYP2R1, RRAGD, CDH6, KMO, TEK, CNIH4, FST, LPIN1, TRIM22, AKR1C1, IFI44L, ACVR2A, CERKL, NFIX, NAV2, CREG1, SLC4A7, RAB3D, GALNT3, TEX9, DHCR24, HIPK1, ARRDC3, MGAT4C, CAMK2N1, FUT8, VEGFC, CORO2B, CD302, LOXL3, COL6A1, DIAPH2, EHD3, F2RL1, DAPK1, SCN9A, TANC1, ANKRD46, PPIL1, IVNS1ABP, GOLGA8A, VEPH1, AJAP1, CYTL1, NPY1R, CDK4, GRAMD2B, UQCR11, TRAF5, FRMD4A, H4C8, FOS, LDOC1, NTRK1, TMEM9, TGFB1I1, SLC16A14, EPHA3, TM6SF1, ATP1B1, PLAGL1, SELENOT, ANGPT1, DUSP6, CORO2A, TSC22D3, PMP22, MRPL44, OLFM3, MAMDC2, UACA, SLC7A7, PCDH11Y, KCNMA1, NOTCH2, STC1, GDF5, H2BC5, PAX3, IRAG1, CPE, APCDD1, AKAP7, PNMA2, TANC2, DNM1, CDC14B, STXBP1, CREB3L2, KDELR3, CD58, LTBP1, HOXD9, SMOC2, DST, AKR1C2, EMCN, GPR65, GRAMD1C, ACTA2, NR0B1, MCF2, TNFRSF10B, VCAM1, SACS, GSTM3, MAP3K1, KBTBD11, MLPH, SACK1H, TOMM22, WASF3, FEZ1, SSR4, DIO2, KLHL29, FAM89A, TMEM160, PPARG, HOOK1, SLC4A4, ACTG2, IGFBP7, SYT4, UNC5B, HS6ST1, PCDH10, PAQR5, COL4A2, TXLNA, STRBP, AKR1B10, REEP1, NCKAP1L, OXTR, LITAF, UQCRQ, ZNF608, S100A16, LAYN, KIF21A, SPARCL1, HLA-C, ZNF347, SYCP1, HBEGF, NID1, ZBTB38, PRRX1, PLEKHA5, CA14, PLIN2, CXCL12, MAP1B, MYO1B, COL8A1, ABCA5, DIAPH1, MAML2, GPC1, PROS1, LPP, TNFRSF11B, EPHA4, TMEM119, SHISAL1, NAV1, SEC11C, YPEL5, MEGF10, FBLN2, RASGRP2, SIM1, NOSIP, POSTN, RUFY2, NCOR2, FMN2, LRRC17, TGFBR2, RBM38, GABRA5, HS3ST4, RMND5A, PRUNE2, UTRN, SIX4, ADARB1, RNASET2, CNTN6, COX7C, GPR135, SMURF2, NRP2, FAM13C, ATP10D, POPDC3, ZNF658, GCH1, PITX2, SIX1, TP53INP1, SUPT4H1, C1S, SPHK1, H2AC6, GALC, FGF11, PTX3, ANTXR2, PCDH20, EIF4EBP1, SLITRK5, GUCY1A2, ENPP2, LYST, CCDC25, LMNA, NLRC5, HACD4, ERC2, ZYX, NR2F2, METTL8, SNAI2, CDKN2B, RALGPS2, THBS1, VCAN, TMOD2, TMCO4, CHCHD2, OPCML, SYNGR1, B4GALT1, QSOX1, TRIM35, MYH9, TMEM37, AP1S2, ABHD6, GREM1, PPM1E, LY96, SORBS2, NRG1, KITLG, TFAP2C, CSRP1, PEAR1, GPR137B, ARHGEF26, CD83, RGS7BP, FLNC, DHRS7B, LUM, NEGR1, TNFAIP6, VASN, PCDH7, IMP3, PLPP3, FGF13, CRLF1, CLDN1, SYNPR, MYO5A, ITGAE, GALNT5, ALK, MICAL1, INHBB, SCD, TRHDE, PDZD2, CLEC11A, PTPN13, GALNT7, HTRA1, GRIK2, PTPRM, RGS4, NID2, DCBLD1, ABL1, TMEFF2, GSE1, DKK3, NDRG1, NTNG1, EGR2, OLFML2B, L1TD1, RGS2, ZNF503, NKX2-2, AFF3, SFRP1, CA13, TIMP4, NDUFB7, CDKL5, KIT, PLK2, ARHGAP29, DOCK10, ZDHHC15, DLG2, DCN, ZNF83, MGP, BMP2, E2F6, DUSP23, LIMA1, THSD4, CRISPLD2, TRAF3IP2, SLC1A3, PTGS1, MAGI3, EGFR, RAMP1, COL13A1, RCAN2, RGS1, DCBLD2, ITGA11, NRP1, TPST2, FAM20C, CTSH, ZDHHC21, GULP1, MT2A, MBD3L2, TRIM58, BEX2, EXOSC4, ARHGAP6, LIN28B, MAPT, HEBP2, SCUBE3, PRKCB, SH3BGRL2, NEFH, SLC5A6, RBM11, PLD5, COLEC12, SLC35F2, SELENOM, COL5A1, GOLGA2, RASGRP1, PLXDC1, SNTB2, F11R, TNFRSF19, LMO3, NES, COL4A1, BTN3A2, ABAT, FMNL2, TGFA, LAMP3, MAB21L1, STON1, NNMT, SETBP1, ZMAT4, OTUD1, CRACD, TMEM65, DLK1, HIPK2, RAB31, EPB41L2, THBD, YPEL1, SHF, GLIS3, CFAP251, SH3BP5, PLEKHH1, ST3GAL1, MSX1, TMEM205, DDIT4, SAT1, SDC3, CHN2, FZD4, ANKRD27, RARB, IRS1, UST, DKK2, NEFL, MT1F, SESN2, GPR143, RNF182, SYT1, LARP1B, NEO1, DLX1, MLLT3, PAWR, ITPR1, HEPH, CDS2, F3, ABCC1, MYO5B, CCNB1IP1, GEM, MN1, DPYD, ZNF521
Column: NIHMS720176-supplement-10.xlsx-Supplemental_Table_S4-Unnamed_1

Genes (43): CD83, PRKCB, NGFR, STEAP1, KMO, SORD, SH3GL3, GALNT7, BACE2, TMEM47, EGR2, NPY1R, EPB41, PCDH17, CDH8, DAPK1, TMEM97, NELL2, IRS2, SLC5A6, GYG2, HIPK1, SLC24A3, CAV2, SSX2, NKX2-2, EZH2, DLG2, MEIS1, CLSTN2, MAPT, NR0B1, ID2, IL1RAP, ACTN2, PPP1R1A, CES1, FUCA1, TRIB1, NCKAP1L, ARHGEF6, RHOH, SH2B3
Column: NIHMS720176-supplement-10.xlsx-Supplemental_Table_S10-Supplemental_Table_S10_Genes_that_are_included_on_both_the_EF_Overlap_list_and_the_Hancock_et_al_gene_list

Genes (129): CLGN, PRSS35, COL21A1, HSPB8, PAQR5, STAMBPL1, NDST4, APCDD1, SIKE1, FADS3, KIT, CKS1B, HOXD10, NDUFA3, SHANK2, LHFPL6, MBD3L2, HSD17B2, ATP1A1, OTX2, PITX2, CA14, SMN1, PCDH7, FAM43A, TAFA2, DNER, TRIM22, LMO3, CADPS2, CYYR1, ITM2A, ISM2, FAS, LBH, FOS, ALK, NOL4, KCNE3, RGS1, PCDH20, AKR1C2, SLAIN1, ABHD6, TOR1B, PAM, DOK6, NEK11, AKR1C3, RNF182, TAFA5, SNX18, DKK2, REEP1, EPB41L2, CADM2, ITGB2, TRDN, RGS5, PCDH11Y, H2BC5, FRZB, DUSP26, SMOC2, BCL11B, CRYGS, NHLH2, HCLS1, BHLHE41, JAKMIP2, LIN28B, LRFN5, PIR, SLC35F1, KRT17, FRY, COCH, GRP, MGAT4C, EPHA3, RBM11, SCN1A, CPNE4, ANXA3, CDH12, SYNPR, GKN1, STXBP6, TNFAIP6, KCNS3, SLC35F3, TRPM4, CNTN6, ATP6V0E2, NPY, OLFML3, TMEFF2, HS6ST1, ADGRB3, EPHA4, SALL1, FRMD3, SLITRK5, CUX2, MAFB, TFEC, METTL8, STEAP2, NTNG1, ARRDC3, TRPC4, ITIH3, OCLN, TEX15, BHLHE22, JPH1, SLFN11, ZC3H13, AMER2, UCP2, SDK1, LRATD2, TRIM69, CCND1, BMP2, CTSH, LRRC4C, ENPP1, FZD4
Column: NIHMS720176-supplement-10.xlsx-Supplemental_Table_S11-Supplemental_Table_S11_EF_Unique_gene_list_Genes_from_the_EF_Overlap_list_that_are_excluded_from_the_Hancock_et_al_gene_list

Paper: PMC4829493
